Paper: PMC4145440
Gene lists read by software from the paper's tables and supplementary files (Rummagene). Names were converted to human gene symbols, whatever the organism studied; row order is not kept.

Column: jclinpath-2014-202447.nxml--Gene
Caption: seven most commonly altered genes, only one gene (RICTOR) was considered to be actionable (**table 1**)  Twenty-nine most frequently altered genes in 98 cases of SCLCTP53RB1MLL2RICTORMYCL1FGF10LRP1BKITPIK3CAPTENMYST3KRASEGFRZNF703SPENSOX2MYCMCL1FGFR1BRCA2TSC1NOTCH3NKX2-1NF1KDM6AEPHA3CSF1RCREBBPCCND1
Genes (28): LRP1B, NF1, SPEN, RICTOR, SOX2, MYC, CREBBP, KRAS, NOTCH3, FGFR1, KIT, TP53, FGF10, CCND1, EGFR, CSF1R, MYCL, MCL1, KAT6A, PTEN, PIK3CA, BRCA2, KDM6A, NKX2-1, TSC1, ZNF703, RB1, EPHA3
